Gene lists read by software from the paper's tables and supplementary files (Rummagene). Names were converted to human gene symbols, whatever the organism studied; row order is not kept.

Genes (29): ZNF778, PDS5B, CDC42, COL1A1, MUC17, PHB1, GNB4, TP53, IGF1, HYCC2, COPS7A, CASP3, WASHC2C, COL1A2, HIPK2, RMND5A, BCL2, STAT3, PPARG, CDV3, CDKN1A, APC, DICER1, CEP68, SPIN4, KCTD14, CRIM1, ATN1, HIF1A
Column: srep42809.nxml--Unnamed_0
Caption: is discussed since the members of this module were highly associated with colorectal cancer. **Table 6**  Pearson correlation coefficient values between miRNAs and mRNAs of module-3APCATN1BCL2CASP3CDC42CDKN1ACDV3CEP68COL1A1COL1A2COPS7ACRIM1DICER1FAM126BFAM21CGNB4HIF1AHIPK2IGF1KCTD14MUC17PDS5BPHBPPARGRMND5ASPIN4STAT3TP53ZNF778

Paper: PMC5318911
